Paper: PMC7089399
Gene lists read by software from the paper's tables and supplementary files (Rummagene). Names were converted to human gene symbols, whatever the organism studied; row order is not kept.

Column: 11069_2015_Article_1637.nxml--Sector
Caption: produce goods and services and also consume products and services from other sectors (Leontief **1**)  Economic sectors classificationS1S2S3S4S5S6S7S8S9S10S11S12S13S14S15S16S17S18S19S20S21S22S23S24S25S26S27S28S29S30S31S32S33
Genes (19): RPS21, RPS29, RPS26, RPS15, RPS23, RPS25, RPS17, RPS19, RPS28, RPS24, HTR1E, RPS16, RPS13, PSMD1, RPS18, RPS27, RPS5, FAU, RPS20
